Paper: PMC10117136
Source: Rummagene, which extracts columns of genes from supplementary tables. Genes are given as human symbols even where the study used another organism, and not in the table's order.

Column: DataSheet2.CSV--Unnamed_4
Caption: Click here for additional data file
Genes (139): PECAM1, CXCL2, EPHB4, CDH1, TNF, SAA1, CD80, CCL4, AXL, TNFRSF1B, CSF1, CXCL10, WNT2, PTPRC, CCL3L3, CXCL8, SPN, CCL8, THY1, TNFRSF11B, SELE, CCL22, GPR42, CXCL13, SPP1, CCR7, CXCR6, CCL2, PTN, NTF3, DLL4, ICAM3, EFNB2, VEGFA, LAIR1, ACKR3, NGF, CCL21, CCR1, MERTK, CD27, ADGRV1, NRP2, HLA-DPA1, CX3CR1, HLA-DRB1, PDGFA, CCR10, ACKR1, CD6, CXCL5, NPPA, DPP4, IGF1, KIR2DL3, ANGPT2, GPR37L1, RSPO3, CEACAM1, C3, CSF1R, JAG1, CADM3, ERBB3, F10, CCR6, ALOX5, TNFRSF13B, FPR2, NCAM1, FN1, APLNR, HLA-DPB1, NRG1, FGF18, CD1D, TGFB3, TNFRSF17, CXCL12, TEK, SELL, CCL19, GALR2, SELP, LGALS9, BMP8B, NAMPT, KDR, FFAR2, FCER2, ICAM1, CCL5, FCGR2A, IL1B, PDCD1, CSF3, FGF7, FLT1, FGF1, TFRC, CD70, NOTCH4, CMKLR1, CCL7, CXCL11, VCAM1, LILRA4, KLRB1, FGFR4, ESAM, TGFB2, NGFR, AGT, AVP, GRN, MDK, RSPO2, CD28, XCL1, CRTAM, DLL1, PODXL, CADM1, CCR2, CXCL1, CD52, TNFRSF13C, L1CAM, RSPO4, BDNF, CXCR3, CCL11, NPR1, CCR5, CTLA4, CCL3, XCR1, PDGFRB, ADCYAP1

Column: DataSheet2.CSV--Unnamed_5
Caption: Click here for additional data file
Genes (131): CD80, SIGLEC10, AGTR2, PGF, PTPRS, CD274, PTPRR, CD70, CSF3R, TNFSF11, XCL1, SORL1, NRG1, TNF, DLL4, CCL17, CLEC2D, CX3CL1, NTF3, OXTR, CD209, ANGPT4, PLAUR, IL2, AREG, CCL13, SEMA3F, CCL8, SELL, APLN, KDR, TEK, ALCAM, CCL4L2, CCL14, CCL23, IL13RA2, SIGLEC1, BST2, CSF1, CD34, NTRK3, P2RY6, PSAP, VEGFC, EFNB1, MRC2, TGFBR3, CAMP, TNFSF13B, OGN, NGFR, LCK, HAVCR2, CD86, NOTCH3, CXCL16, GRN, MS4A4A, XCL2, LILRB4, LRP1, GDNF, EPHB4, ALOX5AP, CCL20, CCL19, NPPC, VEGFA, BDNF, CXCL9, EFNB3, PDGFRA, ADGRV1, PDGFD, SELPLG, PTGER4, IL34, ESAM, GAL, AGTR1, FGFR4, RARRES2, CD24, CSF3, NOTCH4, CCR1, CADM1, CCR5, CCR10, ACKR3, SEMA3C, CCL26, CXCR5, COLEC12, CXCR4, AVPR1A, CCR2, CCL7, TNFSF10, CCR7, L1CAM, LILRB2, TNFRSF1B, CD38, TNFRSF17, FZD2, NPR1, SELE, FGF9, C3AR1, SIRPA, LGR6, CXCR3, NTRK2, ADRB2, FPR2, AVPR2, MRC1, ACKR4, GPHA2, CCL18, KLRG1, CLEC4M, ACKR1, DPP4, CXCL12, GAS6, CCL11, SPN, FLT1
